Paper: PMC9448909
Source: Rummagene, which extracts columns of genes from supplementary tables. Genes are given as human symbols even where the study used another organism, and not in the table's order.

Column: fsurg-09-963850.nxml--Betweenness; fsurg-09-963850.nxml--Degree; fsurg-09-963850.nxml--MCC; fsurg-09-963850.nxml--MNC; fsurg-09-963850.nxml--Stress
Caption: top 10 genes of each algorithm were calculated, and the results are shown in **Table 1**  The top ten genes of each algorithmMYCATF3CXCL8JUNBSOCS3NR4A1GADD45BCDKN1AZFP36MCL1
Genes (10): MCL1, CDKN1A, CXCL8, NR4A1, GADD45B, SOCS3, ATF3, ZFP36, JUNB, MYC

Column: fsurg-09-963850.nxml--BottleNeck
Caption: top 10 genes of each algorithm were calculated, and the results are shown in **Table 1**  The top ten genes of each algorithmMYCATF3CXCL8JUNBSOCS3NR4A1GADD45BCDKN1AZFP36MCL1
Genes (10): CDKN1A, IRF1, NR4A1, MYC, NAMPT, GADD45B, HBEGF, ATF3, CXCL8, MCL1

Column: fsurg-09-963850.nxml--Closeness; fsurg-09-963850.nxml--EPC; fsurg-09-963850.nxml--Radiality
Caption: top 10 genes of each algorithm were calculated, and the results are shown in **Table 1**  The top ten genes of each algorithmMYCATF3CXCL8JUNBSOCS3NR4A1GADD45BCDKN1AZFP36MCL1
Genes (10): JUNB, CXCL8, ZFP36, CDKN1A, ATF3, MYC, IRF1, NR4A1, GADD45B, SOCS3

Column: fsurg-09-963850.nxml--ClusteringCoefficient
Caption: top 10 genes of each algorithm were calculated, and the results are shown in **Table 1**  The top ten genes of each algorithmMYCATF3CXCL8JUNBSOCS3NR4A1GADD45BCDKN1AZFP36MCL1
Genes (10): ZFP36, EGR3, DUSP5, SLC2A3, NR4A1, CDKN1A, IRF1, MCL1, SLC2A14, MAFF

Column: fsurg-09-963850.nxml--DMNC
Caption: top 10 genes of each algorithm were calculated, and the results are shown in **Table 1**  The top ten genes of each algorithmMYCATF3CXCL8JUNBSOCS3NR4A1GADD45BCDKN1AZFP36MCL1
Genes (10): ZFP36, CDKN1A, EGR3, SOCS3, MYC, MCL1, IRF1, CXCL8, NR4A1, GADD45B

Column: fsurg-09-963850.nxml--EcCentricity
Caption: top 10 genes of each algorithm were calculated, and the results are shown in **Table 1**  The top ten genes of each algorithmMYCATF3CXCL8JUNBSOCS3NR4A1GADD45BCDKN1AZFP36MCL1
Genes (10): IRF1, MCL1, CDKN1A, NAMPT, SOCS3, CXCL8, ATF3, GADD45B, MYC, ZFP36
